Paper: PMC2853009
Gene lists read by software from the paper's tables and supplementary files (Rummagene). Names were converted to human gene symbols, whatever the organism studied; row order is not kept.

Column: v1.xml-Table_2-Gene_Symbol
Genes (12): PLAUR, F5, PLG, F13A1, HABP2, TFPI, CPB2, SERPINA5, F2R, FGA, F11, F8
